Paper: PMC7417357
Gene lists read by software from the paper's tables and supplementary files (Rummagene). Names were converted to human gene symbols, whatever the organism studied; row order is not kept.

Column: fimmu-11-01592.nxml--Analyte
Caption: (Invitrogen, USA). The detection thresholds (in pg/mL) for particular protein were as shown in **Table 1**  Proteins analyzed by multiplex assay and their detection thresholdsIL-1βIL-2IL-4IL-5IL-6IL-7IL-8IL-10IL-12IL-13IL-15IL-17IFNαIFNγTNFIL-1RAIL-2REotaxinIP-10MCP-1MIGMIP-1alphaMIP-1betaRANTESEGFFGF basicG-CSFGM-CSFHGFVEGF
Genes (17): TNF IL15 IL5 CXCL10 CXCL9 IL4 VEGFA CCL5 IL2 IL13 HGF IL10 CCL2 IL17A IL6 EGF IL7
